Paper: PMC4832340
Gene lists read by software from the paper's tables and supplementary files (Rummagene). Names were converted to human gene symbols, whatever the organism studied; row order is not kept.

Column: srep24583.nxml--Gene
Caption: published previously50 and the sequences of the primers that were used are outlined in **Table 1**  Primer sequences for qPCRCASP3CD14MYD88PPIARPL19TLR4TRAF6
Genes (7): CASP3, CD14, MYD88, PPIA, RPL19, TLR4, TRAF6
